Paper: PMC5776763
Source: Rummagene, which extracts columns of genes from supplementary tables. Genes are given as human symbols even where the study used another organism, and not in the table's order.

Column: 12863_2017_Article_574.nxml--TFs
Caption: these modules, Turquoise module is most dense module consisting of 451 genes. In Table **8**  Top ten targeter TFs for both Human and Rhesus monkey (that are connected with maximum number of gene-modules and that regulate maximum number of genes from the connected gene-modules) with information of their maximum number of regulated genes as well as gene-modules, and verified information of them for inter-species analysisZNF286AE2F4ZNF771ZNF423SP1ZBTB20SP3LBX1MYST3FOXM1
Genes (10): ZBTB20, E2F4, KAT6A, ZNF286A, ZNF423, SP3, FOXM1, ZNF771, SP1, LBX1
